Paper: PMC9753745
Source: Rummagene, which extracts columns of genes from supplementary tables. Genes are given as human symbols even where the study used another organism, and not in the table's order.

Column: peerj-10-14487-s001.docx-0-Biomarker
Caption: panel of biomarkers that flag a potential dysregulated immune response was systematically put together (**Material S1**)  Immune function of the 28 biomarkers considered in this studyWe provide a description of the individual function rationalizing upon the selection of each one of the 28 biomarkers considered in this study. We also provide the reference in which the function has been previously described  Click here for additional data file
Genes (17): CCL2 CD274 CSF2 CSF3 CXCL10 HMGA2 HOXD13 ICAM1 IL10 IL15 IL2 IL4 IL6 IL7 MPO SELE VEGFC
